Paper: PMC9133429
Source: Rummagene, which extracts columns of genes from supplementary tables. Genes are given as human symbols even where the study used another organism, and not in the table's order.

Column: DataSheet_1.docx-1-ENSR00000013279
Caption: external validation set. The general clinical characteristics of the two datasets are exhibited in **Supplementary Table S1**  Click here for additional data file
Genes (14): ZSCAN2, NMB, AKR1C3, SPRYD4, AKR1C2, SUOX, COQ10A, USP22, ZBED11, HSD17B6, RDH16, WDR73, ABCA10, PPIAL4G

Column: DataSheet_1.docx-1-ENSR00000013279_1; DataSheet_1.docx-1-ENSR00000094486
Caption: external validation set. The general clinical characteristics of the two datasets are exhibited in **Supplementary Table S1**  Click here for additional data file
Genes (12): WIPF2, G6PC1, PPIAL4G, DCAKD, ACBD4, IKZF3, IGFBP4, NMT1, MED1, CDK12, CD300LG, ABCA5

Column: DataSheet_1.docx-1-ENSR00000094486_1; DataSheet_1.docx-1-ENSR00000140825
Caption: external validation set. The general clinical characteristics of the two datasets are exhibited in **Supplementary Table S1**  Click here for additional data file
Genes (13): SNRPG, RGPD3, ABCA9, ABCA6, SSB, PLGLB2, ADAMTS5, TIMCC, SPC25, PRKAR1A, KLHL23, PHOSPHO2, ABCA8

Column: DataSheet_1.docx-1-ENSR00000240825_1; DataSheet_1.docx-1-ENSR00000317983
Caption: external validation set. The general clinical characteristics of the two datasets are exhibited in **Supplementary Table S1**  Click here for additional data file
Genes (13): GM2A, BAZ1B, POM121, REV1, GLYAT, C2orf15, NEIL3, ATOX1, MRPL30, TSGA10, MGAT4A, OSBP, INPP4A

Column: DataSheet_1.docx-4-TF
Caption: external validation set. The general clinical characteristics of the two datasets are exhibited in **Supplementary Table S1**  Click here for additional data file
Genes (6): HIF1A, MYBL2, FOXM1, STAT1, SOX4, MYC

Column: DataSheet_1.docx-4-immune_Gene
Caption: external validation set. The general clinical characteristics of the two datasets are exhibited in **Supplementary Table S1**  Click here for additional data file
Genes (7): SSRP1, RDH16, NUP205, SSB, G6PC1, RRAGD, ADAMTS5

Column: DataSheet_1.docx-4-TF_1
Caption: external validation set. The general clinical characteristics of the two datasets are exhibited in **Supplementary Table S1**  Click here for additional data file
Genes (8): EHF, LMNB1, E2F1, TAT, SRC, ARID3A, AR, SOX9

Column: DataSheet_1.docx-4-immune_Gene_1
Caption: external validation set. The general clinical characteristics of the two datasets are exhibited in **Supplementary Table S1**  Click here for additional data file
Genes (6): NUP205, SSRP1, SUOX, SSB, RDH16, G6PC1
